Paper: PMC2774394
Source: Rummagene, which extracts columns of genes from supplementary tables. Genes are given as human symbols even where the study used another organism, and not in the table's order.

Column: bhp062.nxml--Unnamed_0
Caption: those of PNMA2, PNMA3 and MOAP1 were moderately conserved (78.7%, 74.5%, and 77.1%, respectively) (**Table 2**)  Comparison of amino acid and nucleotide sequences of human with those of other speciesPNMA5% nuc.PNMA1PNMA2PNMA3MOAP1PNMA6A
Genes (6): MOAP1 PNMA5 PNMA3 PNMA1 PNMA6A PNMA2
